Paper: PMC7829212
Source: Rummagene, which extracts columns of genes from supplementary tables. Genes are given as human symbols even where the study used another organism, and not in the table's order.

Column: fcimb-10-614701.nxml--Receptor
Caption: be involved in the response to Toxoplasma in the gut mucosa are shown in **Table 1**  Pathogen-associated molecular pattern molecules and host danger-associated molecular pattern molecules that play a role in anti-Toxoplasma immunity in the gutTLR11/12TLR2TLR5TLR4TLR9P2X7RAGE
Genes (5): P2RX7 TLR5 TLR9 TLR4 TLR2
